Gene lists read by software from the paper's tables and supplementary files (Rummagene). Names were converted to human gene symbols, whatever the organism studied; row order is not kept.

Genes (7): CCL2 NGF NR3C2 KITLG IL10 IL6 GAPDH
Column: fnsys-11-00097.nxml--Gene
Caption: Table **1**  RT-PCR forward and reverse primer sequencesIL-6IL-10SCFArteminMCP-1NGFCRFUcn2CRF1CRF2GRMRβ-actinGAPDH

Paper: PMC5771376
